Paper: PMC9299261
Gene lists read by software from the paper's tables and supplementary files (Rummagene). Names were converted to human gene symbols, whatever the organism studied; row order is not kept.

Column: Table_2.xlsx-Sheet3-TableS2_Single_nucleotide_and_insertion_deletion_variants_were_predicted_in_our_patient_by_WES
Caption: three belonged to recessive mutation, 5 compound heterozygous mutations, and 3 de novo mutations (**Supplementary Table S2**)  Click here for additional data file
Genes (11): GPLD1 QRICH2 CALHM2 PLEC CARHSP1 GPATCH4 TTC38 DNPEP NEFH UBXN11 DRC1
